Paper: PMC10358208
Gene lists read by software from the paper's tables and supplementary files (Rummagene). Names were converted to human gene symbols, whatever the organism studied; row order is not kept.

Column: CAM4-12-14183.pdf-12-Variables_in_Equation
Genes (5): BRCA1 CREBBP KAT6B NF1 SMARCA4
